Paper: PMC11849190
Source: Rummagene, which extracts columns of genes from supplementary tables. Genes are given as human symbols even where the study used another organism, and not in the table's order.

Column: 40478_2025_1949_MOESM1_ESM.xlsx-CO-IP_Verification-Unnamed_1
Genes (5): CLTC CAMK2A TUBB4B ATP1A3 VAPB
